Gene lists read by software from the paper's tables and supplementary files (Rummagene). Names were converted to human gene symbols, whatever the organism studied; row order is not kept.

Genes (15): ANKRD27 CAPN14 GPR12 ITIH5 MATN2 PRKG1 RAD50 RHOG RORA SHANK2 SMAD3 SOX4 STAT6 TMEM182 XKR6
Column: v1.xml-Table_1-Candidate_genes_at_or_near_risk_variants

Genes (10): CCL26 CRLF2 DSG1 DSP FLG IL13 IL5 PPL SPINK5 STAT3
Column: v1.xml-Table_2-Gene_associated_with_EoE_risk

Paper: PMC10165615
